Paper: PMC12899316
Gene lists read by software from the paper's tables and supplementary files (Rummagene). Names were converted to human gene symbols, whatever the organism studied; row order is not kept.

Column: VB-25-0010.nxml-Table_1-Human_gene
Genes (11): ACVR1C, ACVR1, BMPR1B, NEO1, BMPR2, ACVR2B, ACVR2A, UNC5B, TGFBR1, BMPR1A, ACVR1B
